Gene lists read by software from the paper's tables and supplementary files (Rummagene). Names were converted to human gene symbols, whatever the organism studied; row order is not kept.

Genes (16): PPARA, TIMP2, TNF, VEGFA, MYH7, COL3A1, NPPA, RYR2, COL1A1, TGFB1, ATP2A2, MMP9, GATA4, TLR4, PPARGC1A, SLC8A1
Column: AR-308-1214.nxml-TABLE_3-Genes_of_interest

Paper: PMC11889478
